Paper: PMC6969427 (part 2 of 5)
Source: Rummagene, which extracts columns of genes from supplementary tables. Genes are given as human symbols even where the study used another organism, and not in the table's order.

Column: 10020_2019_135_MOESM10_ESM.xlsx-IPF_Drug-Target-Target
Caption: COPD, and IPF candidate drug-target networks were 335, 285, and 192, as well as 114,**10**  Additional file 10:. The list of candidate disease-specific drug-target interactions
Genes (83): MT1H, NLRP3, CCL17, JUN, FOS, APOA1, CDH5, TNFRSF8, LCK, PPAT, TNFRSF1B, MCL1, TXK, WT1, DRD4, SLC2A4, OCLN, CD19, CENPE, EGR2, C1S, GGT1, GPR87, SAA1, GLI1, BHLHE40, SERPINE1, IL6, MAPT, PTGS2, IL7R, GDA, MYCN, VWF, DUSP6, IL2RA, PDGFD, HDAC10, ALDH1A1, PLA2G1B, SLC2A1, ABCB4, CYP7B1, IL11, CD247, CHRM1, PTPRZ1, MMP2, DRD2, FLT3, IFNG, CDKN2B, SIK2, MET, HLA-B, PIM1, ORM1, ABCB1, SFTPA1, PDCD1, GATA2, SLC19A1, BLK, TYMS, CXCL10, RARRES1, VCAM1, ITK, TOP2A, TET2, BIRC5, MYB, CEACAM1, FGFR3, CYP2C9, MS4A1, CALCA, CD28, MAP2, XDH, ALPL, BDNF, CYP4B1

Column: 10020_2019_135_MOESM12_ESM.xlsx-Asthma-COPD-IPF_Drug-Target-Target
Caption: candidate shared drug-target network constructed based on common DEGs among three diseases (Additional file **12**)  Additional file 12. The list of candidates shared drug-target interactions among three diseases
Genes (8): FGF2, TUBB3, KLC3, NRG1, KDR, MAPK10, FKBP1A, ABCC3

Column: 10020_2019_135_MOESM6_ESM.xlsx-Asthma-COPD-List_Of_Gene_Symbols_in_Asthma-COPD_Consensus_Modules
Caption: asthma-IPF, and COPD-IPF, respectively. The details of the CMs are presented in Additional file **6**  Additional file 6. The list of all gene symbols in candidate consensus modules
Genes (39): SEMA3C, PMS1, POLR1C, KRT18, AK4, ENPP5, FGFR1, ARHGAP32, EXPH5, GIGYF2, GOLGB1, MLF1, PGD, RORC, RIPOR2, ARL13B, BTBD3, ST6GALNAC3, TOX2, TMEM67, LMCD1, NME7, EPB41L4B, ATR, MFSD8, CD164, CRACDL, FKBP10, SPDL1, WDR19, ITIH5, PLXNB1, NEDD4L, TSPAN6, ELN, CXCL12, BTAF1, CDH13, ARMC2

Column: 10020_2019_135_MOESM6_ESM.xlsx-Asthma-COPD-Unnamed_1
Caption: asthma-IPF, and COPD-IPF, respectively. The details of the CMs are presented in Additional file **6**  Additional file 6. The list of all gene symbols in candidate consensus modules
Genes (90): FYB2, RSPH4A, DNALI1, CFAP92, RBM20, SPAG8, LRRIQ1, DNAJA4, OFD1, PPIL6, CIMIP2B, ENKUR, TMEM232, CYP2F1, CCDC17, DNAH12, C11orf16, CFAP74, FANK1, DRC1, DNAH7, SPAG17, CYP4X1, DNAH5, MPPE1, PXN, TSNAXIP1, MYCBPAP, MDH1B, NME9, CFAP43, KIAA0319, DZANK1, CSH1, CFAP91, PRR29, PHLDA3, STK33, KCTD1, TSGA10, DRC11, C6, CEP126, KLC3, CYP2J2, RHOV, DLEC1, OSBPL6, GSTA2, AGBL2, TTC16, SPEF2, PITX1, CFAP70, CCDC74B, CFAP206, RAB36, CCDC180, CFAP119, CFAP107, ARMC3, CFAP100, CCDC181, RFX2, CARD16, FBXO36, VSNL1, AK8, ARHGAP20, TTC21A, SLC23A1, LDLRAD1, VTCN1, FHOD3, USP43, PTGDR2, CD1B, RSPH1, KLHDC9, MOK, CFAP96, FAM81B, IQUB, CFAP157, CCDC191, VWA3A, ALOX15, ANKK1, KIF19, SHROOM3

Column: 10020_2019_135_MOESM6_ESM.xlsx-Asthma-COPD-Unnamed_2
Caption: asthma-IPF, and COPD-IPF, respectively. The details of the CMs are presented in Additional file **6**  Additional file 6. The list of all gene symbols in candidate consensus modules
Genes (28): ARMH3, IGF2, AFDN, ZNF493, EML1, BCLAF1, RPH3AL, KIF26A, BICDL2, MAN1A2, BBC3, SORCS2, SMARCA5, ZNF365, AGPS, MPP7, RBM15B, H3C7, GLIS2, PIK3R5, MITF, H3C4, EMCN, TTYH3, RAB32, RMND5A, RECQL, H3C10

Column: 10020_2019_135_MOESM6_ESM.xlsx-Asthma-COPD-Unnamed_3
Caption: asthma-IPF, and COPD-IPF, respectively. The details of the CMs are presented in Additional file **6**  Additional file 6. The list of all gene symbols in candidate consensus modules
Genes (31): ZNF23, EN2, CA6, ZNF771, IQSEC2, KRTAP1-3, CDK20, A4GALT, GPSM1, HMG20B, HNMT, C21orf58, CT47A11, OXT, LCE1C, RHBDL1, ADAM11, NPB, CARMIL2, KRTAP2-4, LFNG, LCE1A, BCL2L11, CDH22, SUSD4, SPSB4, HMGA2, BFSP1, SYNE1, FAM131C, CLU

Column: 10020_2019_135_MOESM6_ESM.xlsx-Asthma-COPD-Unnamed_4
Caption: asthma-IPF, and COPD-IPF, respectively. The details of the CMs are presented in Additional file **6**  Additional file 6. The list of all gene symbols in candidate consensus modules
Genes (21): GGT7, CYP2B6, MCUB, CCR10, ZNF540, PPP1R9A, TRIM2, FAM133B, ZMAT1, AKAP11, SUN1, ANKRD36, PDE7A, ZGRF1, SETD6, SORBS2, MICAL3, RNF180, GOLGA6L10, ZNF404, DMTF1

Column: 10020_2019_135_MOESM6_ESM.xlsx-Asthma-COPD-Unnamed_5
Caption: asthma-IPF, and COPD-IPF, respectively. The details of the CMs are presented in Additional file **6**  Additional file 6. The list of all gene symbols in candidate consensus modules
Genes (123): EFHC2, SLC35E2B, CWH43, LXN, DRC3, EZR, ABI2, FAM89A, DRC2, AKR1C1, ODAD2, ECT2L, CFAP45, TEKT1, SEC14L3, GJB7, IQCH, FKBP1A, SLC27A2, BCLAF3, ABCA13, RIBC1, DNAH6, ZBBX, CFAP184, STRBP, CETN2, FHAD1, PZP, SAMD4A, C7orf57, ACSBG1, FBXL13, ELL3, CCDC146, AXIN2, SLC22A4, NEK11, NPHP1, MORN1, CFAP57, FAM216B, ZNF436, ANKRD54, AIF1L, MAPK10, CLEC4G, CAPS2, SIX4, TEKT3, PPP1R36, MNS1, ERLN, EFHB, FOXA1, RFX3, SYNDIG1, MAP9, CCDC24, PARP4, CFAP251, SRGAP3, DNER, CLBA1, TOP6BL, HOATZ, ANXA2, LRRC37A3, CFAP44, SNTN, PTCRA, KIAA1549, ANO1, GRAMD2B, CLDN8, TTC29, CCL13, SEC16A, AK9, CHST9, STOML3, SYTL3, RABL2A, SLC44A4, AKAP9, XRN2, CAPN13, BBOF1, ANKUB1, CYB561, ANKFN1, UNC119B, OLFML2A, DYNC2H1, DNAH11, DRC9, IRS1, ZNF396, SPAG6, XKRX, EFHC1, ATF3, HHLA2, PROM1, CNGA4, DNAAF10, GOLM1, HCN4, DZIP3, CC2D2A, NTRK3, IQCK, CCDC148, ABCC1, C22orf23, C11orf52, TEX26, SH3BP4, ERICH3, UBXN10, CCDC170, PACRG, KCNRG

Column: 10020_2019_135_MOESM6_ESM.xlsx-Asthma-COPD-Unnamed_6
Caption: asthma-IPF, and COPD-IPF, respectively. The details of the CMs are presented in Additional file **6**  Additional file 6. The list of all gene symbols in candidate consensus modules
Genes (95): OR2H1, CDS1, UBE2Z, CEP162, DDAH1, HSP90AA1, TRNP1, ZNG1E, TARBP1, ULK4, MUC2, RARA, NCBP2, TNRC18, CFLAR, CD55, ICOSLG, COG4, NUS1, RETREG1, KIAA1671, TUBB3, CGN, OTULINL, DRC4, ZRSR2, IFT80, GAPVD1, TRIM7, FILIP1, TECPR1, ZKSCAN1, RIC3, INTU, MDGA1, SYNPO2, VNN1, ZNF480, MAGED2, DOCK9, STK38, NCALD, CBS, TMEM255B, TTLL7, SLC7A8, ZFAND5, PLXNA2, MIPOL1, ANK3, KANK3, SLC31A1, VMA21, ZNF254, HK2, CNTN3, NBPF14, BCL7B, VSIG10, RAPH1, UGGT1, BHLHE41, FAM171A1, CRACR2B, U2SURP, RERG, VWA7, AGAP2, HNF1A, CMTM1, NBPF3, FUCA1, SPATA13, NAXD, ATF7IP, SMARCA2, FLNB, GM2A, DBF4B, ZNF211, FOXQ1, MICB, ABCD3, BRWD1, MAMLD1, EVA1C, ZSCAN31, RIPOR3, TMEM129, MRPL2, TUBA3D, SPG7, LRRFIP1, MID1, FOXL1

Column: 10020_2019_135_MOESM6_ESM.xlsx-Asthma-IPF-List_Of_Gene_Symbols_in_Asthma-IPF_Consensus_Modules
Caption: asthma-IPF, and COPD-IPF, respectively. The details of the CMs are presented in Additional file **6**  Additional file 6. The list of all gene symbols in candidate consensus modules
Genes (35): AMPD3, TPSAB1, ALS2CL, THY1, DKK3, JAM2, ABCC3, COL13A1, LTBP1, DENND2A, ROR2, CPA3, LNX2, GIMAP6, HBD, MLPH, GLB1L, DIO2, TNC, FBLIM1, RASD1, MS4A2, ABCG2, CTHRC1, HPGDS, FGF2, COL15A1, SFRP1, COL5A2, TMC5, RHEX, LRRC17, RBP5, ARHGEF28, CSGALNACT1

Column: 10020_2019_135_MOESM6_ESM.xlsx-Asthma-IPF-Unnamed_1
Caption: asthma-IPF, and COPD-IPF, respectively. The details of the CMs are presented in Additional file **6**  Additional file 6. The list of all gene symbols in candidate consensus modules
Genes (52): DGKZ, KCNMA1, CLDN11, GJB3, ALG1, GP9, NR4A3, EDNRB, CASKIN2, DHH, CARD16, SYNPO2, CBS, MELTF, CLMB, EML1, REL, CNTN3, CHGA, NR5A2, SHISAL1, ZNF404, VWA5B2, ARHGEF4, GLIS2, SYNE1, CLN8, RAPH1, STAG3, MINDY4, OTULINL, WNT10A, CT47A11, FOXL1, HNF1A, JAK3, FGF7, GPR12, FAM110D, GSG1, TAAR2, ADAMTS14, FOXQ1, CPNE7, LMTK1, CASZ1, LDB3, ADGRB2, LDLRAD4, LILRB3, INTU, ENHO

Column: 10020_2019_135_MOESM6_ESM.xlsx-COPD-IPF-List_Of_Gene_Symbols_in_COPD-IPF_Consensus_Modules
Caption: asthma-IPF, and COPD-IPF, respectively. The details of the CMs are presented in Additional file **6**  Additional file 6. The list of all gene symbols in candidate consensus modules
Genes (99): ROR1, VSIG2, TUFT1, LIMCH1, SCEL, AGER, DAPK2, MMP1, CYS1, EVA1A, GPRC5A, BAIAP2, JPH1, CDH13, PKDCC, GPRIN2, EPB41L5, TJP2, GPM6B, SLC1A1, NCKAP5, LMO7, ADAMTSL3, CAV1, VSIG10, FRY, GPM6A, PARD6B, CNTN6, SHANK2, SESTD1, COMP, SOSTDC1, AJUBA, SULT2B1, SLC17A9, MYRF, GRIA1, PDZD2, SERTM1, CDO1, MS4A15, FGF12, AHNAK, GATD3, CLDN18, ATOH8, SH3GL2, ST6GALNAC5, TENT5B, WNT7A, RGS9BP, DPP6, KLC3, FZD8, VEGFA, KIAA0408, CHRDL2, UNC13B, TSPAN13, BHLHE22, ARHGEF26, COL4A4, LAMA3, NEDD4L, TMEM139, FAM167A, WNT7B, GRAMD2A, ITLN2, ANXA3, ANKRD29, FRMD3, PLLP, SEMA5A, LRRN4, CYP1B1, SH3GL3, IL13RA2, SPP1, EMP2, KCNN4, NEBL, ENTREP1, KIF26B, MYO5B, COL4A3, MAPK4, CLIC5, SEMA3E, TNNC1, CTNND2, PTPN21, ADGRB3, ARHGEF2, CAV2, OTULINL, RAB17, FLT4

Column: 10020_2019_135_MOESM6_ESM.xlsx-COPD-IPF-Unnamed_1
Caption: asthma-IPF, and COPD-IPF, respectively. The details of the CMs are presented in Additional file **6**  Additional file 6. The list of all gene symbols in candidate consensus modules
Genes (85): C1orf115, LDB2, STEAP1, SSTR1, GDPD3, RASIP1, LIMS2, PNMT, TMEM204, LIFR, BTNL9, ARHGEF10, SLC2A12, DACH1, NKD1, EDA, SHANK3, B3GALNT1, TIE1, PTPRB, NEO1, GIMAP6, TOX2, CYP3A7, CLDN5, QRICH2, OLFML2A, TRPC3, CCDC85A, RADIL, CHST1, ARHGAP29, LRRN3, GPIHBP1, MYZAP, EFR3B, EFCC1, NRG3, TMSB15A, IHH, EML1, KL, DOK6, OBSCN, ZNF366, PALM2AKAP2, HLX, TCEA2, ADGRL2, RXFP1, ALS2CL, JCAD, DNM3, CTNNAL1, BFSP1, GRM8, THSD1, RAPGEF4, TCAP, ASB9, CAVIN2, ADARB2, AFAP1L1, SEMA6A, SPTBN1, CYP3A5, SMAD7, KDR, TUBB3, NTNG1, EPHB4, ENTREP2, MPP3, CLEC14A, EDN1, ZDHHC14, KCNK3, NOTCH4, KCNMB4, STARD13, TGFBR3, SPTAN1, TBX3, NDRG4, LAMC3

Column: 10020_2019_135_MOESM6_ESM.xlsx-COPD-IPF-Unnamed_2
Caption: asthma-IPF, and COPD-IPF, respectively. The details of the CMs are presented in Additional file **6**  Additional file 6. The list of all gene symbols in candidate consensus modules
Genes (29): CD79A, SLC2A5, KCP, SLC25A45, PPIH, EAF2, DERL3, STX19, STPG3, CXCR5, JSRP1, WASHC2C, TMEM238, FCRL1, VPREB3, MZB1, IGLL1, CCR10, PDK1, KRT81, RAPH1, SMR3A, NYX, TBC1D3, PNOC, PIM2, FCRL5, TNRC18, ZBP1

Column: 10020_2019_135_MOESM6_ESM.xlsx-COPD-IPF-Unnamed_3
Caption: asthma-IPF, and COPD-IPF, respectively. The details of the CMs are presented in Additional file **6**  Additional file 6. The list of all gene symbols in candidate consensus modules
Genes (37): ABL2, EIF3C, PLEKHM1, PPP1R9A, CEP85L, ADD1, HUWE1, H4C5, TGFBR2, MAP3K4, WWP2, TRIB2, PPFIBP1, ABI3BP, AKAP11, ABLIM1, AFF1, MXI1, AFF3, UTRN, SUSD2, LAMA4, ATP13A4, SPATA13, MBTD1, RAB11FIP1, NFIX, CDKN1B, PDGFA, PTPN14, SP9, MTCL3, RORA, AFDN, CTTNBP2NL, MYOF, PKD1

Column: 10020_2019_135_MOESM3_ESM.xlsx-Asthma-Unnamed_0
Caption: Disease-specific DEGs (i.e., 1907, 1770, and 18**3**)  Additional file 3. The list of all gene symbols in candidate disease-specific modules
Genes (219): SMG6, KCTD7, GABRR1, DYRK1B, NFATC4, LSR, JOSD2, FOXH1, OR1N2, NRSN2, MEGF8, SIPA1L3, BMP8A, SIRT6, UBE2S, GPHA2, CUEDC2, TYRO3, KRTAP6-3, SLC5A5, B3GAT2, GATD1, MPST, APC2, MAP1S, ADGRB1, TXN2, R3HCC1, THAP4, ZNF304, H3C6, WDR4, SRCAP, TP53I11, ACTN4, KPNA4, KRTAP12-1, PRIM2, HAO1, PDIA5, NMNAT1, NPPC, GNAT1, EXOC7, NLE1, MB21D2, ZC3H10, TRPC4, ZNF14, SPRN, TRIM40, SLC25A46, EIF4ENIF1, GHDC, NR6A1, FAM53B, PPP4R3A, SNX12, RASGRP4, MYL3, VSTM4, NKX2-5, VPS37D, SLC6A19, MATCAP1, RBM8A, ZNF362, YDJC, HYKK, SENP1, ERAL1, H3C1, STK11, NF1, BORCS8-MEF2B, B4GALNT2, KRT3, C8orf33, CFAP97, ACAT1, ASIC5, CTBP2, CDK12, TTC38, RUSC2, OOEP, RHBDL3, MAPKAPK3, ODAPH, MON1A, ZNF787, SZRD1, RHBDD3, ZNHIT3, AIRE, PGAP3, NPAS4, PPARD, ADRA2B, PARP10, TANC1, TOR4A, WAS, APBA1, SHD, VPS4A, MTA1, KIF22, MRPL45, SSTR5, SLC13A1, TMEM8B, IL9R, IL36R, DNAH17, RNF215, DMWD, TMUB1, POMGNT1, CHDH, LARP1, GGACT, OTUD6A, CPTP, OR10J5, SUPT6H, ZNF496, CLCN6, RAB8B, POLR3D, ABHD13, PRMT2IP, MFHAS1, MBD3, CCDC59, PROKR1, FBXO44, CIAO3, IL36A, CAMKK1, CENPB, GPN2, ZP2, PRRG2, SLC26A3, PRODH, SNX11, PPP3R1, GLMP, FAM47C, AMER1, SAMTOR, KRT82, N4BP3, FSCN2, MCM3, PHF10, ANKRD6, LHX1, EIF1AD, IFNA21, TREML4, RPS7, IDS, RHO, RPS6KA4, LIME1, ZNF257, SGTA, SLC22A7, THRSP, KLK4, AGRN, UPB1, ARHGDIA, TEX101, FAM181B, BCL2, ANAPC1, MED20, NOTCH3, SLC25A40, CNOT9, SLC66A2, ABHD8, WFDC5, HSD17B1, TBC1D14, DDX43, PCDHB1, COL9A1, ZC3H8, NKX2-8, MMP15, TCEANC2, STT3A, ATXN7L3, DBP, RGS12, SF3B3, RTN3, BCDIN3D, FZR1, TBC1D17, PSMD8, FOXC2, RPL3L, PKM, CCDC9, TIGD5, SMG5, ZDHHC24, ELAVL3, CDKL4, ATAD1, CYB561D1, PHF13, TAS2R31, ETV3

Column: 10020_2019_135_MOESM3_ESM.xlsx-Asthma-Unnamed_1
Caption: Disease-specific DEGs (i.e., 1907, 1770, and 18**3**)  Additional file 3. The list of all gene symbols in candidate disease-specific modules
Genes (352): NARF, ZNF83, PRKAR1A, KIF3B, STYXL1, ZDHHC13, CNOT1, RARB, C9orf78, ST7, MANBA, METTL17, TTC8, MIPEP, SFXN4, SVIL, EP400, ETV3L, DENND2C, STBD1, SRP9, TP53BP1, ADNP, ASS1, RPL22, RUVBL2, BAIAP2L1, ZNF627, ANKRD44, RANBP2, ACAP2, PTP4A2, BBIP1, GLUL, TNFRSF19, TMEM60, CIB1, PLRG1, CRACR2A, NFS1, TAGLN3, KDM3A, GTF2F1, JKAMP, EEF1A1, TGOLN2, CFHR1, UBE2L6, NMRK1, SCN9A, GARIN2, PRP4K, PRXL2B, ABCA7, C3, CHKB, RIPK3, LYPD6B, USH1C, UBE2U, RIOK3, CCT8, CTSB, AHCYL1, TTC9, GNPTAB, FBXO9, PPM1H, XPO7, COPS6, KHDC4, CACHD1, PRRC2C, FTH1, NRDC, PDCD4, TMTC3, ZC3H11A, WNK1, MAEA, CTNNA1, YPEL2, DNTTIP1, NUP42, RMDN3, KPNA3, YLPM1, ZFP90, ALDH2, SULT1A1, HMGN2, TUBE1, RPGRIP1, CRELD2, EMC2, DHX38, TMED10, USP4, DDX3X, RTCB, WDR11, TRIP12, FARSB, ATRX, RCHY1, PDLIM1, AHSA1, ZFTRAF1, PIP5K1B, CYP2A6, IL18, NFRKB, PNO1, TRMT11, TTC4, RBM23, MMAB, XBP1, SLC39A10, ATP6V1C1, CKB, DYRK1A, COQ9, GOT2, DIRAS2, RABIF, AP4B1, ERMARD, TCF25, CDC16, H3-5, CAPRIN2, COL22A1, YIPF6, NELFE, PAGR1, BIN3, RESF1, TRIM25, VRK3, DALRD3, RHOQ, WAC, TULP3, CCDC172, DCAF8, NOB1, DMRTA1, EIF4G2, CYB5D2, NXT2, GORASP1, TMEM97, GNL1, ZSCAN16, SEC23B, PSMC6, HIBADH, NUDC, ZER1, PHKG2, ZRANB3, ATOSA, MED6, ACTG1, MANSC1, HARS2, KAT5, GABRP, CLIC1, TOB1, MED27, ERP29, USP3, DPY19L3, H3C3, SFT2D3, SRI, N4BP2L2, PTOV1, PDHA2, LPAR3, EIF4H, ELOF1, USP33, ERI2, TTF2, ADCK1, SNRNP35, NUP93, ZNF684, NPRL2, DDX5, PCNX4, TALDO1, TAS2R1, POLR3H, HAGHL, BIRC2, INTS11, H2BC26, DPYD, TMEM230, CSNK1E, ATM, THEMIS2, DNAJA1, AARSD1, PPP3CA, GNPAT, PITPNA, CHD1, ZNF217, IL36RN, SIRT7, FOXRED1, GZF1, RER1, SLC71A1, KLF5, SLC38A1, POLR2C, PSMC3IP, ING1, ZC3H7A, CRY1, DMAP1, HTR1E, IMPDH2, TUBA1A, EIF4B, NBPF1, WDR5B, H2BC11, FAM219B, IL10RB, SLTM, H3-3B, RBMXL1, EIF2B5, CLK1, BUB3, OCIAD1, PRKCD, HIRA, UBA6, TUBA4A, C16orf89, WDR46, WDR13, PRMT2, ARMC9, PHGDH, TMED3, ANKZF1, CHTOP, FIP1L1, CCDC47, FOXN3, KARS1, HAGH, RTP1, CYP4F2, PTP4A1, IFT122, ZNF473, COPA, MAGED1, SIRAL1, SLC25A38, SARAF, PAPSS1, HOOK1, PROS1, GCC2, DHRS1, PMM1, PIGG, DYNC2I1, WRAP53, PCYT2, FUS, CMTR2, GSE1, TRIM9, KBTBD2, DNAJC10, PSMD13, SLAIN2, TUBA1C, LURAP1L, TMEM243, LRRC37B, CYTH2, WDR20, SNX17, FAM135B, POLR3E, AAMP, TOX3, ARF1, MTPN, UBXN4, APEX1, RRP7A, PHB1, WDR26, PURA, DAP, CYP39A1, PAF1, SYS1, MAPK1, AP3M2, PEX1, SRP68, CDKAL1, NHLRC2, ZC3HC1, EIF4G1, MRPS7, DDX39A, FAM120B, KBTBD4, SPIDR, CYP26A1, PHC1, TTI2, RALGAPA1, NMT1, TPRG1L, CTAGE15, ADAT1, POM121, SACM1L, PSMC5, ALG10B, PACRGL, SECISBP2, TUBGCP2, AUH, SCNN1G, OTUD4, TMEM116, TMED1, HES1, RPL3, CDK5RAP1, HSPA1A, NBN, ERGIC3, KLHL2

Column: 10020_2019_135_MOESM3_ESM.xlsx-Asthma-Unnamed_2
Caption: Disease-specific DEGs (i.e., 1907, 1770, and 18**3**)  Additional file 3. The list of all gene symbols in candidate disease-specific modules
Genes (42): IER3IP1, EXOSC4, GTF2H3, ATP5MC2, ETHE1, ROM1, MDP1, DR1, RPS12, TSLIG1, TMEM256, SNRPD2, MRPS12, DRAP1, H4C9, ANKRD2, RIT1, BBLN, GGCX, UBE2D2, C1orf122, SNRPB2, ELOB, H4C15, SNRPF, NOP10, ASRGL1, CYP4V2, GLRX2, NDUFA11, IFI27L1, C22orf39, ENY2, LLPH, NDUFAF2, DPM3, H4C8, MED28, CDADC1, MYOD1, NPM3, TOMM5

Column: 10020_2019_135_MOESM3_ESM.xlsx-Asthma-Unnamed_3
Caption: Disease-specific DEGs (i.e., 1907, 1770, and 18**3**)  Additional file 3. The list of all gene symbols in candidate disease-specific modules
Genes (22): PILRA, SLC7A9, FYRD1, HIBCH, GSS, PAN2, CARF, SUGP2, HNRNPDL, RABGEF1, SIRAL2, RBM5, CAPN3, NHLRC3, HECTD4, CDK5RAP3, PNISR, CRAMP1, CCNL2, SLC2A11, DUOX1, NXF1

Column: 10020_2019_135_MOESM3_ESM.xlsx-Asthma-List_Of_Gene_Symbols_in_25_Asthma_Modules
Caption: Disease-specific DEGs (i.e., 1907, 1770, and 18**3**)  Additional file 3. The list of all gene symbols in candidate disease-specific modules
Genes (12): TMCO4, SDR39U1, LUC7L3, TYMP, IQCF5, ADPRS, MMS19, SRSF5, NSUN5, HTT, PASK, GFRA4

Column: 10020_2019_135_MOESM3_ESM.xlsx-Asthma-Unnamed_5
Caption: Disease-specific DEGs (i.e., 1907, 1770, and 18**3**)  Additional file 3. The list of all gene symbols in candidate disease-specific modules
Genes (15): TNF, SLC39A11, KRTAP5-9, ADAM10, GNPNAT1, FOXA3, SAC3D1, RAB3D, LEMD1, ANO7, DENND4A, G3BP1, MAFA, KCNK6, MUC22

Column: 10020_2019_135_MOESM3_ESM.xlsx-Asthma-Unnamed_6
Caption: Disease-specific DEGs (i.e., 1907, 1770, and 18**3**)  Additional file 3. The list of all gene symbols in candidate disease-specific modules
Genes (26): DNHD1, OR10A5, TMEM234, WDR90, GRXCR1, AARD, SPATA3, LIG1, STRC, DPPA5, HACD4, SAPCD1, METTL3, INTS15, APBB3, NEIL1, LYZL6, ALOXE3, CORO2A, INPP5E, PPP1R16A, SPATA31F1, DHRS12, TCP10L, HCRT, TRIP11

Column: 10020_2019_135_MOESM3_ESM.xlsx-Asthma-Unnamed_7
Caption: Disease-specific DEGs (i.e., 1907, 1770, and 18**3**)  Additional file 3. The list of all gene symbols in candidate disease-specific modules
Genes (25): KIF27, GRIK2, SPAG1, FMN1, TCTN1, ZNF273, CTAGE4, TMT1A, CFAP69, SLC16A5, UNC79, ASB14, GK5, GRM7, IFT54, FAM174A, TMEM68, ACYP1, CCP110, RNF32, USP10, DPY19L2, SRD5A3, KIAA0513, TMEM254

Column: 10020_2019_135_MOESM3_ESM.xlsx-Asthma-Unnamed_8
Caption: Disease-specific DEGs (i.e., 1907, 1770, and 18**3**)  Additional file 3. The list of all gene symbols in candidate disease-specific modules
Genes (48): SMIM8, SCARB1, CDSN, NTN3, SLC36A3, GPR25, EEIG2, TRAPPC6B, C3orf22, GNRH2, TMEM239, PAX1, SP3, SEC16B, ODF4, TRIM46, RNF220, CLDN9, XCR1, ASTL, UPK2, PAK4, ADRA1D, GPSM3, SEZ6L, ERGIC1, P2RX2, CIMAP1D, ATOSB, LRP10, GRIK5, APOA4, INSM1, SLC29A2, DUSP7, AMER2, TTBK1, ASB4, SPATA46, ZNF446, CABP4, FRMPD3, GPHB5, ESR1, RASSF2, NXPH4, MCCD1, PLCXD2

Column: 10020_2019_135_MOESM3_ESM.xlsx-Asthma-Unnamed_9
Caption: Disease-specific DEGs (i.e., 1907, 1770, and 18**3**)  Additional file 3. The list of all gene symbols in candidate disease-specific modules
Genes (45): RANGRF, ACTR1A, C1QTNF9B, ITGA9, MCM6, TPGS1, TGFB1, HSPG2, NEDD4, CHST7, PLEKHO2, CHMP4A, RHD, ADM5, KRTAP1-5, LYL1, MFNG, MSN, VAMP5, NUTF2, HDGFL3, LRRC70, NT5M, ABI3, IL15RA, TNFRSF4, ADAMTSL2, ZYX, FLT3LG, GALK1, CCDC134, DEF8, FAM167B, TERF2, DRAM1, LTBP2, GIMAP4, TPM4, RGS10, SHB, KCTD10, STMN3, TMEM43, SAMD14, SYT11

Column: 10020_2019_135_MOESM3_ESM.xlsx-Asthma-Unnamed_10
Caption: Disease-specific DEGs (i.e., 1907, 1770, and 18**3**)  Additional file 3. The list of all gene symbols in candidate disease-specific modules
Genes (34): PDZD7, INTS6L, ANKRD13D, NPIPB3, NPIPB15, NPEPL1, UBOX5, ECHDC2, WSB1, CARS2, SGSM3, FUT6, SLC35E4, SMN1, SMYD4, ANKRD36B, ME3, NOC2L, ATXN2, ATXN7, MYO1C, AGAP4, AADAT, INSL5, VHL, MYLIP, TNFAIP2, LPIN1, GPR157, GOLGA8A, ORAI1, ALG13, ALPK1, CCDC14

Column: 10020_2019_135_MOESM3_ESM.xlsx-Asthma-Unnamed_11
Caption: Disease-specific DEGs (i.e., 1907, 1770, and 18**3**)  Additional file 3. The list of all gene symbols in candidate disease-specific modules
Genes (97): GSTM3, CLIC4, SMIM11, DCHS1, SLC2A4RG, LZTS1, JMY, NID2, TRIM35, NR3C1, INF2, INKA1, CHPF2, LOXL1, SAE1, ZNF778, PDLIM7, C11orf24, CBLL1, LYRM7, CFD, GAREM2, BCAM, TEAD3, SCML2, PELI3, FKBP9, PTGIS, PHLDB2, EMILIN1, ABLIM2, SLC16A2, ENTREP3, DENND5A, POGLUT2, SLC9A6, NBL1, SELP, VAMP2, MPZL1, DEXI, ANGPTL2, TMSB15B, SLC9A9, KIRREL3, MEF2D, VAT1, SPDYE1, HYAL2, TMEM184B, CTSF, GRK5, DOK1, HELZ2, CSRP2, CDC37L1, ENPP6, MTCL1, NXT1, PIAS2, IL1R1, IER5, TBXA2R, STRN3, ADRA2C, PODXL, PKDREJ, KIRREL1, HAAO, TESPA1, SLC8A3, SNAPC2, TBC1D1, PI4K2A, DEAF1, DTNBP1, JADE2, ADGRL1, PHYHIPL, HRC, SELENON, DACT1, RTN4R, POLM, CYYR1, PEA15, SEMA7A, CCL23, SAP130, BACE1, MMP23B, POFUT4, DYSF, PCDHB2, PRPF18, ZNF71, MFGE8

Column: 10020_2019_135_MOESM3_ESM.xlsx-Asthma-Unnamed_12
Caption: Disease-specific DEGs (i.e., 1907, 1770, and 18**3**)  Additional file 3. The list of all gene symbols in candidate disease-specific modules
Genes (20): WDR73, CCT5, LOC728392, GUCY2F, PRDX6, CYFIP2, LRP2BP, UBXN11, TDP1, IFT172, CLN3, ACTR3B, DHX58, COPRS, PSMC1, GBP7, TSPYL4, IQCE, HTR1F, FOLR1

Column: 10020_2019_135_MOESM3_ESM.xlsx-Asthma-Unnamed_13
Caption: Disease-specific DEGs (i.e., 1907, 1770, and 18**3**)  Additional file 3. The list of all gene symbols in candidate disease-specific modules
Genes (16): LIN9, SOCS5, NAA15, TLN1, GH2, KCNJ1, RPL10A, MGAT2, C19orf12, DCUN1D5, PKNOX1, KITLG, ZNF555, MRPL30, SLC44A1, RPL27A

Column: 10020_2019_135_MOESM3_ESM.xlsx-Asthma-Unnamed_14
Caption: Disease-specific DEGs (i.e., 1907, 1770, and 18**3**)  Additional file 3. The list of all gene symbols in candidate disease-specific modules
Genes (11): PDPN, KRT1, AKIP1, HAS3, DAZ2, IL1R2, COL6A5, CYP11A1, FAM110C, GMPS, UQCC6

Column: 10020_2019_135_MOESM3_ESM.xlsx-Asthma-Unnamed_15
Caption: Disease-specific DEGs (i.e., 1907, 1770, and 18**3**)  Additional file 3. The list of all gene symbols in candidate disease-specific modules
Genes (52): VPS13B, DYNLL1, KCNA1, BRD3OS, CPEB4, EDDM3A, RBM11, TOM1L1, HLA-G, SLC22A25, ZSCAN18, IFTAP, SERPINB7, TMEM31, ATP6V1D, ARL6, CD59, MRNIP, DHCR24, YWHAE, FAM149A, P4HTM, KRTCAP3, BBS4, SPG11, NAIP, TIPE1, BPI, LY75, LZTFL1, BPHL, PPP2CB, SH3YL1, BNIP3, AGBL1, NXPE2, GLA, HSD17B12, SERPINB1, GCLM, AGPAT5, IFT43, IK, SAMHD1, PRR15L, IFT22, LRRTM3, PCM1, MSH3, ZACN, FBXO40, CLDN16

Column: 10020_2019_135_MOESM3_ESM.xlsx-Asthma-Unnamed_16
Caption: Disease-specific DEGs (i.e., 1907, 1770, and 18**3**)  Additional file 3. The list of all gene symbols in candidate disease-specific modules
Genes (329): NUDCD1, CTTN, MAP3K20, TCEAL8, MYL2, MRPL34, C9orf40, APTX, NIPSNAP1, DUSP3, CBX8, FOXD3, ZNF780B, TRABD, LTC4S, RNASE1, NABP2, STIM1, HCN2, MIDEAS, KIF1C, HNRNPUL2, TRAM2, SPDYE3, TATDN2, CIZ1, PPFIA3, RFFL, ARHGAP11A, MAP3K14, SPHK1, ASMTL, BTBD2, SAPCD2, TNFRSF1A, TSN, HOMEZ, RALBP1, PTPA, TNFRSF10B, KRT32, ALDH4A1, CCND3, ARNT2, VCL, TPRG1, LRRTM1, EGFL6, ZSWIM1, RAB1B, ARHGEF1, ST7L, ZRANB1, EXOSC6, TMEM40, TMEM160, SLA, MTERF1, ARMC5, TSEN15, SPINDOC, TPO, PSG1, YPEL4, DDX18, CORO1C, KIFC3, HBP1, ZSWIM9, PGBD3, NPDC1, ERVV-2, NUB1, PAX5, SSH3, FXN, KRT31, PDCL, PPP2R3A, INSIG2, MTFP1, ACTR8, LAMP1, NAB2, BNIP2, FPGS, C1QTNF12, ZNF48, PLBD2, ZFYVE1, HAUS6, DEDD, RBP7, FAM187B, TOP3A, UGT2B17, MRTFA, DNAJC6, MRPL12, TMCC3, MYL6B, SNRPD1, GDF11, FGD6, SPATS2, HPDL, FANCC, PML, HCCS, MRM1, BICRA, KLHL5, METTL22, SNRPA, ZNF668, LOX, GID4, SLC52A2, ST3GAL3, SLC34A3, MAPK13, SMIM12, VAV2, PDLIM2, C19orf73, PBXIP1, SLC7A4, MRPL3, ATG9A, HYAL3, FAM241A, C11orf68, PYGB, OGFR, RBM28, MTCL2, MIMS2, PCDH1, RIN1, PA2G4, BCL2L1, GATAD2A, RNF217, PRICKLE3, ANTKMT, EVA1B, GAA, BOP1, PTGIR, RNF187, ZNF574, GDF5, INPP5K, GALNT17, IFI27L2, RTN2, KCNIP4, PCDHGA8, ABCD1, ADCK2, TLNRD1, IBA57, LRFN4, DMAC2L, CALM3, DAB1, TPK1, SMC1B, TFEB, DAPK3, HGS, RPN1, HECTD2, HNRNPA3, CRTAP, EFHD2, ZNF219, ZCCHC3, HAUS8, CDC42EP5, GAMT, DHX37, HECA, BMP1, UROS, MARK4, PPP2R5E, SCNM1, ZNF581, SRRM3, CACNG7, ZBTB7B, PRELID2, RTF1, C19orf25, BRI3BP, CT83, UBXN6, GNG4, SOX1, AASS, KIF3C, SMIM29, SNCG, NDST1, EIF3J, CLASP2, ZNF624, PARD6G, OSTM1, ABT1, ZNF775, SRF, BATF3, AMOTL1, ATG7, TMEM200A, MED1, GALR3, ZZEF1, PTDSS2, KRTAP4-1, CNGB1, HIC1, TUBA8, RARG, PHETA1, TGM2, DLL3, ADCY9, HCFC1R1, DDHD2, CEND1, GDNF, TBC1D16, PIGC, UBE3C, RPS21, FOXE1, MED21, COPG2, GGA2, MYO18A, CACNA1I, DPH2, CEP72, METTL8, NRTN, CD1E, SLC25A44, TM9SF4, MIB2, MCTP2, GLYR1, VTN, KCNS3, KLHL25, AMHR2, WDR70, INSYN1, VPS13D, FGD1, ZNF488, ATP5F1D, PURB, SLURP1, ZNF821, RABAC1, MLXIP, GSN, PRKAR1B, GFAP, LLGL2, MAP3K11, DMAC1, CHRNA4, BGN, CST11, ZDHHC3, ARSL, RNF17, PPP6C, PHOX2A, CNBP, MMD, DTWD1, ETS2, MAX, CCDC85C, R3HDM2, OSGIN2, TRMT61A, NLGN2, WIPF2, PSMB2, SIRPA, PNP, CDC42EP1, ATG12, SUMO3, DHDH, TAF1, TFE3, HOXD9, ARID5B, OR10H4, KCNE5, B4GALT2, CDR2L, WASF1, GML, TCEAL7, CHCHD10, GABPB1, GNB4, EHD2, SDHAF1, MRPS10, CCDC61, NR1I3, ROBO1, TDRD1, LURAP1, DDX28, TAOK2, SERBP1, COA4, RPP25, CREBBP

Column: 10020_2019_135_MOESM3_ESM.xlsx-Asthma-Unnamed_17
Caption: Disease-specific DEGs (i.e., 1907, 1770, and 18**3**)  Additional file 3. The list of all gene symbols in candidate disease-specific modules
Genes (17): CCDC149, C1orf54, DLGAP3, NDOR1, NUDT22, RFTN1, MTA2, ATP10B, ZSCAN20, RYR1, SF3A2, INKA2, CAVIN1, RHOC, DDR2, C12orf57, PXYLP1

Column: 10020_2019_135_MOESM3_ESM.xlsx-Asthma-Unnamed_18
Caption: Disease-specific DEGs (i.e., 1907, 1770, and 18**3**)  Additional file 3. The list of all gene symbols in candidate disease-specific modules
Genes (11): TMA7, HSPE1, RPS14, ERO1A, LSM1, ANAPC15, ALKBH7, RPL35, ZNF33A, TMSB10, POLE4

Column: 10020_2019_135_MOESM3_ESM.xlsx-Asthma-Unnamed_19
Caption: Disease-specific DEGs (i.e., 1907, 1770, and 18**3**)  Additional file 3. The list of all gene symbols in candidate disease-specific modules
Genes (17): CD151, PPP6R2, PIN1, STX5, IPO13, TRIM41, SLC35B2, ATP6V0B, CNOT12, EML3, RBM42, RNPEPL1, POLR2L, MED22, BAP1, TMEM101, TAB1

Column: 10020_2019_135_MOESM3_ESM.xlsx-Asthma-Unnamed_20
Caption: Disease-specific DEGs (i.e., 1907, 1770, and 18**3**)  Additional file 3. The list of all gene symbols in candidate disease-specific modules
Genes (12): NOL7, CRCT1, KRTAP5-8, SLC25A21, SLC26A8, TBC1D15, RPS19, RWDD1, RIOK2, ZNF222, C5orf47, GPT

Column: 10020_2019_135_MOESM3_ESM.xlsx-Asthma-Unnamed_21
Caption: Disease-specific DEGs (i.e., 1907, 1770, and 18**3**)  Additional file 3. The list of all gene symbols in candidate disease-specific modules
Genes (16): ITLN1, FEM1C, RAD51D, CLCA1, ZMAT4, DHX35, MRPL44, CST1, NTRK2, SIGLEC6, AVEN, CST2, FETUB, HSD3B1, TANGO6, SLC7A1

Column: 10020_2019_135_MOESM3_ESM.xlsx-Asthma-Unnamed_22
Caption: Disease-specific DEGs (i.e., 1907, 1770, and 18**3**)  Additional file 3. The list of all gene symbols in candidate disease-specific modules
Genes (18): GAPDHS, RMDN2, UBE2N, NTRK1, PPIAL4A, IFI16, PAICS, R3HDM1, MREG, THAP12, HIPK3, SMIM7, PHKB, UBTF, GTF2H1, IFIT5, CLNS1A, ABCE1

Column: 10020_2019_135_MOESM3_ESM.xlsx-Asthma-Unnamed_23
Caption: Disease-specific DEGs (i.e., 1907, 1770, and 18**3**)  Additional file 3. The list of all gene symbols in candidate disease-specific modules
Genes (195): TRIM52, VPS41, POLK, HHIPL2, ZNF596, TSPAN33, CAT, CPLX4, NARS1, DDX21, TMEM131L, ANAPC7, DIP2B, ANP32B, OMA1, STT3B, SDHAF3, BCS1L, LMLN, MCHR2, ENOSF1, EXOSC8, ZNF471, TFG, GNAS, DNAJB6, USP48, USP34, ADD3, NCOA1, MRPL50, MTPAP, PPM1E, RIC8A, C5orf34, WDFY2, CAPN2, TMEM87A, ASB8, PPIG, SMARCA4, GTPBP10, HNRNPD, TMC2, LYRM9, SAXO6, ZNF597, DOCK10, ZNF274, WIF1, SENP2, PYROXD1, NEMF, KRTAP4-9, ST3GAL5, TMEM169, CNTRL, DOP1A, MARK3, TENT5A, ASAH1, ACVR1C, CD180, ANKS1A, TRIM43, ACTN3, ICA1L, KIZ, ADGRA3, C5, IRAG2, PAPOLA, RO60, ZNF345, TRIM33, SLC12A7, ANXA5, SATB1, DCP1B, ZNF429, TPR, SETD2, TMEM223, NUDT12, PATJ, JPH3, MYO1B, LGALS8, GLCCI1, CCDC171, ELP1, CTR9, AARS2, CBLB, C15orf40, TYW1, TRAPPC8, RFX6, ANAPC5, PCMTD2, STPG4, UBE2W, AKAP8L, TIA1, ZNF638, LCOR, HSPA8, GRIA2, AFG2B, JHY, AZI2, STK4, ALDH3A2, ZBTB37, PAFAH1B1, KLHL11, TRIM44, RNF34, PDPR, USP16, TCP1, SLC7A14, KIF13A, ABCA6, GRAMD1B, UGT2B4, DCAF4, SETBP1, ZMYND8, CETN1, NOP56, HYCC2, SDK1, OSBPL11, CTSH, WDR17, OTUD7A, SRSF8, GLT8D1, GEN1, MON2, SELENBP1, ZNF514, GTF2I, TMCC1, NKTR, PARP3, TNPO2, FCRL4, ACOT9, SRGAP2, ZSCAN9, TTC17, DMGDH, SLC6A2, HAT1, SCN11A, LYN, UBC, CBFB, PAK2, SNX29, ZNF100, BCL9, CRX, SCML1, KDM4C, CHD2, ALMS1, ERMN, FAM177A1, COQ8B, SDCBP, GGA1, SUPT7L, CLEC2D, AKNA, MTCH1, ZNF430, B3GNT7, CHD7, VXN, COG1, MCPH1, CSMD3, NAV2, HSDL2, ZNF667, FANCM, RAB43, CEP192, ZNF585A, PPIP5K1, TRA2A, RUFY2

Column: 10020_2019_135_MOESM3_ESM.xlsx-Asthma-Unnamed_24
Caption: Disease-specific DEGs (i.e., 1907, 1770, and 18**3**)  Additional file 3. The list of all gene symbols in candidate disease-specific modules
Genes (11): RAB3A, HRH1, TMEM132B, RAB3C, RIGI, SLC24A3, CCL26, ITGA2B, NAGS, HEG1, LRMDA
